Gene lists read by software from the paper's tables and supplementary files (Rummagene). Names were converted to human gene symbols, whatever the organism studied; row order is not kept.

Genes (242): ATG2A RHOU MEST EEF1A1 PKD2L2 EFNA1 CCBE1 CHADL EPM2AIP1 EVA1C DSC3 KCNT1 DYNLRB2 DMPK CCDC68 MYEOV MTCL1 SMAD7 TP53INP1 KRT19 CYB5A PRND LRAT ZNF559 ALDH1A3 CIMAP1B URGCP SDR16C5 HSPA12B SERPINB5 AMIGO2 CARMIL3 ZNF254 THRB TRPV3 ZNF844 HSPA1B SECTM1 KREMEN1 IRF6 RGCC PAPLN ESRP2 PLTP PKP1 CCNI2 UBOX5 GSTT2 GAS2L1 MIS18BP1 LY6D OXT GNA15 PCDH7 MDFI CD9 ST6GALNAC2 PTGES B3GNT3 FRMD4B TRIP10 ICAM1 LGALS3 PLEKHG6 SOX15 TCFL5 GRHL2 CXCL2 CDCP1 TNFAIP2 SACK1F ACCS ZNF506 ZNF433 PALM SLC9B1 LOC124900467 COL18A1 RIBC2 UPK3A HAS3 FKBP11 CARD10 RPS6KL1 F11R MCTP2 OSBPL3 TSPAN31 SHANK2 CLDN7 ZNF750 GEMIN8 ARHGEF5 PTMA CFAP20DC IL20RA P2RX5 UGT8 GPRC5A MLH1 ICOSLG MMP14 SACK1A UBQLN1 LTBR LCMT2 C15orf62 HOXC5 SFN MGST2 MPZL3 TUBA8 PUS7L DUSP7 PSCA S100A6 CHRNB4 GSTT2B P2RY2 RNF39 BIRC3 EFCAB12 HTATIP2 FABP6 UMODL1 CDH1 LRRN4 ARL4C MLC1 RIPK4 CDC42BPG F2RL1 GRK2 TFAP2A TRIM29 RBCK1 BNC1 CCN3 CYP27C1 SRMS CXXC1 MSANTD4 ZNF100 RASSF10 RAC2 ANKRD63 RAET1L DLX3 LAMA5 P4HTM MBD1 FERMT1 ZFP37 IFT80 ELAVL2 B4GALNT4 HRH1 BCL2L1 SACK1G ARL4D FBLN1 H1-5 WFDC2 PLEKHA7 IL17REL FAM111B PTK6 ARSI NTSR1 EFS ESRP1 FOXO3 IRF5 CXCL14 HMSD TELO2 IFNGR2 OTOP3 SLC36A4 PRKCE TMCC3 SHISAL1 CAVIN3 CAV1 MYD88 ACSS1 ABO ADRB2 MXRA5 MUC4 FOXA1 LAMC2 ME1 GAS6 DUOXA1 C6orf141 HSPA1A NRSN2 DNAJA4 ENTPD3 TPD52L1 SDR42E1 PSMB8 ARSJ MDFIC PCDHA9 RBBP8NL PLEKHG3 PTGS1 ZMYM2 SIGLEC1 AFAP1L1 FNDC11 TCEANC BDKRB2 REM2 USP3 SPINT1 TPM4 TMEM154 SAMD10 PISD HAUS8 SNAI2 SLC22A3 KRT8 PCDHA8 TNFRSF6B ZNF501 GPR176 SH3TC1 PAN2 SLC4A11 PLEK2 GADD45G F3 CD44 IQANK1 ALDH3A1 DYRK1B SACK1B SYK
Column: pone.0029450.s004.xls-A2780_peak_txt-Unnamed_8
Caption: less than 0.001 and ratio of rpm between two cell line >20. We obtained 122**4**  Hypermethylated DMRs within 5 kb of transcription start sites in the A2780 cell line. (XLS)  Click here for additional data file

Genes (248): TCEANC SMAD7 IL20RA ARL4D USP3 PCDHA9 ALDH1A3 RIBC2 HAUS8 TUBA8 ALDH3A1 LAMA5 SHISAL1 ARSI SERPINB5 GPRC5A HAS3 GEMIN8 LRAT NRSN2 RAET1L CHADL BDKRB2 CHRNB4 PAPLN HTATIP2 SACK1B GAS2L1 PLEKHA7 PRND SDR16C5 CARD10 IFNGR2 ARSJ MBD1 ACSS1 FRMD4B RIMBP3B IRF5 C15orf62 MYEOV TRPV3 DSC3 PSCA ADRB2 FOXO3 IFT80 S100A6 MSANTD4 IL17REL HMSD BCL2L1 MDFIC AFAP1L1 PTK6 EPM2AIP1 MLH1 LTBR ARL4C EFNA1 SAMD10 URGCP EFCAB12 TSPAN31 THRB PKD2L2 TNFRSF6B SLC4A11 ZNF559 PLEK2 UBQLN1 CARMIL3 TNFAIP2 CDH1 ZNF254 HSPA1B DYRK1B SACK1F H4C9 GRK2 MTCL1 AMIGO2 FOXA1 FABP6 SOX15 FBLN1 SLC9B1 REM2 ZNF844 TPD52L1 ARHGEF5 RPS6KL1 SECTM1 LAMC2 TFAP2A B4GALNT4 HOXC5 UGT8 C6orf141 SPINT1 NEFL DLX3 RIMBP3 CIMAP1B FERMT1 GAS6 HSPA12B OTOP3 PLTP RNF39 PTMA KCNT1 CXCL14 TP53INP1 SACK1G UBOX5 GPR176 SACK1A PUS7L PALM2AKAP2 PCDHA8 TCFL5 PALM NTSR1 CFAP20DC ATG2A CXXC1 CAV1 CD9 CYP27C1 MYD88 C17orf100 RASSF10 ICAM1 CCDC68 DUOXA1 ESRP2 PLEKHG6 OXT SRMS GADD45G SYK TRIP10 RBCK1 RAC2 PKP1 SFN CDCP1 MIS18BP1 FNDC11 B3GNT3 HRH1 SNAI2 F11R ME1 UMODL1 ZFP37 ESRP1 BIRC3 ICOSLG PSMB8 BNC1 MCTP2 KREMEN1 CAVIN3 TMCC3 ZNF100 MDFI GSTT2B TELO2 SLC22A3 PCDH7 ST6GALNAC2 CXCL2 EFS MUC4 GSTT2 GNA15 MPZL3 P2RY2 PRKCE RGCC DUSP7 CLDN7 LCMT2 RIPK4 ZNF506 LY6D MXRA5 ZNF433 ZNF750 H1-5 RBBP8NL PAN2 WFDC2 CD44 HSPA1A ENTPD3 LGALS3 COL18A1 H4C1 TPM4 SHANK2 F2RL1 KRT8 H3C1 CDC42BPG EVA1C ANKRD63 FKBP11 PLEKHG3 CYB5A DYNLRB2 CCNI2 PISD SDR42E1 TMEM154 P2RX5 IRF6 OPN1MW SLC36A4 RHOU KRT19 PTGS1 DMPK ZNF501 PTGES UPK3A CCBE1 OSBPL3 SIGLEC1 LRRN4 ACTL10 EEF1A1 ACCS GRHL2 MGST2 ABO ELAVL2 F3 P4HTM FAM111B MEST MLC1 TRIM29 MMP14 ZMYM2 DNAJA4
Column: pone.0029450.s004.xls-A2780_peak_txt-Unnamed_14

Genes (315): PIERCE1 OPRL1 RAI14 POU3F2 TRIP13 RRAGA HOXA5 PTPRM ARHGEF40 MAP1A JAM3 IRX4 ZFHX4 RBBP8 RNF125 RTBDN EPHA7 DKK2 ZIC4 PYGO1 KCNC3 CCNO IGF1R ASXL3 SOX1 SERF2 ENTHD1 SLC7A8 ZBTB16 BMP4 L2HGDH GPR180 PRR16 ARMH4 TYW2 CA12 ATPSCKMT VGLL2 EVX2 LRRK1 HOXC4 CBX8 ANXA2R FOXC1 SHOX2 SEMA6A ADAMTS5 SPRY2 MAPRE2 GLCE NEFH SGCE NSMCE3 CCDC170 DBX1 DNAH9 BMAL1 RAB37 TMEM121 LAMA1 COL15A1 NUP155 PLCH1 NCF4 CD70 WNT7B PEX5L NKX2-8 LRFN5 TMEM74 GFRA2 ENOX1 ZNF581 COL6A1 HOXC8 TCHH PTPRT EYA4 C20orf96 RASSF3 DTNA PPIC CBS TAC1 GGT7 GBX2 ADCYAP1 HOXB8 CNTNAP2 CRYBG1 WNT9A PRDM13 ZFP82 MEIS2 DCAF5 AZI2 LEMD3 WT1 SKOR2 SCAND3 NOG RAB3A HAS2 SLITRK1 LARGE1 NID2 ZNF816-ZNF321P ID4 OR9G4 KCNA1 GDNF TTI1 LHX5 UNCX AQP11 GABRB3 DYNLRB1 CUX2 TBKBP1 TSPYL1 SPRTN WDR17 ZNF114 HELT SALL4 SLC2A11 HAND1 HOXC5 KLHL14 HOXB3 NEUROG2 CPT1C PAX9 SUDS3 BCAT1 IFFO1 POU4F1 TOGARAM1 NOL4 SPAG4 PHC1 DACT2 TRMT11 CACNA1G C2CD4A PCDH10 RFX4 BHLHE41 GATA5 ZIC2 RAB3C WDR44 PER1 TRIM9 FARP1 EMILIN2 ALX1 FGFR1 CCND2 CXCR4 FBN1 ISLR2 RSPO2 GNAL TGOLN2 ZNF613 USP9X TRPM3 MLF1 SDC2 SMIM24 BARHL1 MRC2 RFPL2 PRG3 KDM2B EGFLAM ZHX2 IGDCC3 RPUSD4 DZIP1 GTF3A MSX1 HOXC9 CELF4 SPEF2 CDH18 PCDH8 BSG GPR12 NPAS3 UBE2QL1 HOXB4 STAT3 CDKN1B GLDC TBX1 PPM1D NKX1-1 TPK1 CHMP6 BCAS4 NUDT15 DUOXA2 VSX1 NLGN1 OAZ1 CACNA2D3 SLC9A3 GLRA3 BSX SEZ6L GSTA4 BHLHE22 NPR3 SLITRK5 GATA4 MAST3 DCP1B TMEM132E RPLP1 FOXB2 PAX6 GSX1 ENTREP2 NECTIN2 PBX3 RPL35A OLIG2 NRN1 NKX2-2 CBX4 GAD1 POMT1 SLC46A3 RAB9A TBX20 SNAPC1 DACT1 ADAMTS16 EBF2 MICU3 ELMOD1 SLC25A1 PRMT8 PRDM12 SOX21 ACVR2A KCNS1 COLEC12 NFIL3 ZNF91 FANCF KRTAP10-6 MSX2 LCP1 ZNF814 DDIT3 CHRNA7 CST7 SLC32A1 DMRTA2 ONECUT2 SIX1 PRR14L FOXI3 DIO3 COL4A2 RPS27L RAB12 MAFB ZNF329 ZFAND6 NRARP PCDH9 CEACAM3 MGA ZNF214 PGLS ZNF611 ROPN1L SKOR1 NALF1 COPE RGS17 RYR3 FOXB1 COL4A1 CACNG4 ICAM5 NTNG2 SLC15A4 COL2A1 BAHD1 TBX2 HOXB6 INSM1 CSMD3 MAMSTR CDPF1 ZNF816 PROX1 FOXG1 RHPN1 RIPOR3 ISL1 PABPC1L MAP4K4 MAN2A2 SLC43A1 GPC6 CLIC6 GLB1L3 PPM1E SIAH3
Column: pone.0029450.s003.xls-A2780CP_peak_txt-Unnamed_8
Caption: genes within −5 K bp to +5 K bp to the transcription start sites (**Table S3**)  Hypermethylated DMRs within 5 kb of transcription start sites in the A2780CP cell line. (XLS)  Click here for additional data file

Genes (321): NOG LRFN5 ZNF611 CXCR4 ZNF613 GRIN2B CBX8 PPM1E DCP1B ICAM5 CEACAM3 L2HGDH PAX6 ZIC2 ONECUT2 RAB3C NEUROG2 COL15A1 HOXC9 GDNF NUDT15 PER1 NOL4 LHX1 ZNF329 SPRTN SEZ6L RFX4 PABPC1L PPM1D GTF3A CUX2 RYR3 HOXA5 CD70 SPRY2 NPAS3 BHLHE41 MRC2 GAD1 MLF1 CBS KRTAP10-6 GPC6 CELF4 TGOLN2 CHMP6 BHLHE22 DDIT3 GNAL MAST3 HOXC4 GATA5 LHX5 KCNS1 PCDH10 TBKBP1 DNAH9 PBX3 RPUSD4 TOGARAM1 ENTREP2 NCF4 CDH18 NEFH AQP11 ID4 GLB1L3 GTF2I MAP4K4 ROPN1L ZHX2 ZNF816 NLGN1 ZNF581 DBX1 HOXC8 SIAH3 PPIC CCDC170 POU4F1 MEIS2 PLCH1 OLIG2 SOX1 COLEC12 ZNF814 GLCE NECTIN2 HOXB4 RAB12 ZNF214 TMEM74 LARGE1 RAB37 COL6A1 MLLT6 SCAND3 DIO3 FOXI3 FOXB2 MGA POMT1 GLRA3 EPHA7 SLC2A11 RBBP8 DYNLRB1 SIX1 TMEM132E PTPRM SLC43A1 IGDCC3 IGF1R CACNA1G CHRNA7 ADAMTS5 ZFHX4 ARMH4 PROX1 PRG3 NKX1-1 BCAT1 WNT9A GSX1 KCNA1 RTBDN CACNG4 WNT7B KDM2B BMAL1 SKOR2 FANCF NSMCE3 BAHD1 RGS17 COPE INSM1 DACT1 BMP4 UNCX ZNF91 SOX21 WT1 FGFR1 ELMOD1 POU3F2 VGLL2 AZI2 CCNO CPT1C TYW2 ZBTB16 NTNG2 IRX4 EBF2 COL2A1 NPR3 GABRB3 CA12 HAND1 EMILIN2 PRR16 ENOX1 SMIM24 PCDH8 PEX5L MAP1A CST7 ALX1 GBX2 PRMT8 PAX9 FOXG1 CBX4 NALF1 FOXB1 CDPF1 TRIM9 COL4A1 CDKN1B OPRL1 PHC1 BARHL1 EGFLAM C2CD4A SPAG4 CLIC6 PGLS GGT7 TRPM3 ADCYAP1 NUP155 GPR12 PIERCE1 ZFAND6 DCAF5 SNAPC1 LEMD3 TAC1 PRDM13 PCDH9 H2BC14 SLC25A1 ZNF114 NFIL3 RASSF3 ENTHD1 KCNC3 RAI14 RRAGA NKX2-2 HELT SPEF2 SALL3 HOXC5 PRDM12 ACVR2A BSG LAMA1 TTI1 NID2 ISL1 RPL35A DZIP1 USP9X CCND2 EYA4 RSPO2 DACT2 PYGO1 ASXL3 SHOX2 SEMA6A MAMSTR NKX2-8 MAN2A2 TRIP13 GFRA2 C20orf96 SLC9A3 SGCE STAT3 PRR14L DTNA PTPRT UBE2QL1 WDR44 GSTA4 RPS27L TRMT11 RIPOR3 ZNF280B EVX2 ISLR2 TCHH FBN1 RPLP1 SLC7A8 IFFO1 TPK1 MAFB OR9G4 SLC32A1 MICU3 TBX20 OAZ1 ZIC4 MSX2 TBX1 SDC2 COL4A2 SLC15A4 DMRTA2 BCAS4 JAM3 HAS2 DUOXA2 GLDC HOXB8 ANXA2R TBX2 CACNA2D3 RHPN1 SALL4 HOXB3 GATA4 RAB9A TMEM121 GPR180 SKOR1 LCP1 ATPSCKMT NRN1 SUDS3 VSX1 SLITRK1 MSX1 SLC46A3 FOXC1 RAB3A FARP1 HOXB6 ARHGEF40 MAPRE2 KLHL14 ADAMTS16 LRRK1 DKK2 BSX WDR17 DACH1 TSPYL1 RFPL2 RNF125 CSMD3 SLITRK5 CNTNAP2 ZFP82 SERF2 NRARP
Column: pone.0029450.s003.xls-A2780CP_peak_txt-Unnamed_14

Genes (33): INSM1 CCDC170 SEMA6A P2RX5 NEFL PTMA ZNF329 PEX5L SLC22A3 TRIP10 RBBP8 JAM3 SECTM1 CDCP1 SPINT1 LGALS3 IL20RA SOX1 HAS3 RHOU GTF3A FBLN1 ALDH1A3 PROX1 GRK2 MDFI COL18A1 F3 WNT9A COL4A1 SERF2 HSPA12B CXCL14
Column: pone.0029450.pdf-0-Commonly

Genes (13): RBBP8 PTK6 CDKN1B FANCF DDIT3 MLH1 RFX4 SECTM1 RAC2 TNFAIP2 MMP14 BCL2L1 PRKCE
Column: pone.0029450.s007.xls-Sheet1-names; pone.0029450.s007.xls-Sheet1-Ensembl
Caption: protocol. ZymoTaq Premix was used for Methylation-Specific PCR (MSP) and according to these primers (**Table S7**)  Primers for MSP and bisulfite-modified sequencing. (XLS)  Click here for additional data file

Genes (12): MMP14 DDIT3 RBBP8 PRKCE RFX4 PTK6 CDKN1B TNFAIP2 MLH1 SECTM1 BCL2L1 FANCF
Column: pone.0029450.s007.xls-Sheet1-name

Genes (5): FANCF DDIT3 RBBP8 CDKN1B RFX4
Column: pone.0029450.s007.xls-Sheet1-Ensembl_Gene

Genes (7): BCL2L1 RAC2 PRKCE PTK6 SECTM1 MLH1 DDIT3
Column: pone.0029450.s007.xls-Sheet3-Unnamed_9; pone.0029450.s007.xls-Sheet3-Unnamed_21

Genes (6): DDIT3 MLH1 PRKCE BCL2L1 PTK6 SECTM1
Column: pone.0029450.s007.xls-Sheet3-Unnamed_20

Genes (6): RAC2 PRKCE SECTM1 PTK6 DDIT3 BCL2L1
Column: pone.0029450.s007.xls-Sheet4-Table_S7_Primers_for_MSP_and_bisulfite-modified_sequencing

Paper: PMC3245283
